Paper: PMC8248192
Source: Rummagene, which extracts columns of genes from supplementary tables. Genes are given as human symbols even where the study used another organism, and not in the table's order.

Column: EJI-51-811-s001.docx-0-Antigen_all_human
Caption: Supporting information  Click here for additional data file
Genes (18): IL7R, PTPRC, CD200R1, TBX21, KLRF1, CLEC4C, IL3RA, NCAM1, KLRD1, PTGDR2, CD4, CD19, EOMES, KIT, KLRC1, CD34, KLRB1, CD14

Column: EJI-51-811-s001.docx-1-Gene
Caption: Supporting information  Click here for additional data file
Genes (7): EOMES, IFNG, PRF1, IL22, TBX21, RORC, AHR
